Paper: PMC10769298
Source: Rummagene, which extracts columns of genes from supplementary tables. Genes are given as human symbols even where the study used another organism, and not in the table's order.

Column: media-1.xlsx-Table_S4_Oligo_demyel_markers-Unnamed_0; media-1.xlsx-Table_S4_Oligo_demyel_markers-gene
Genes (248): SVEP1, GLDN, MYO1D, RBFOX1, FXR1, LRRC1, HSPB1, TMEFF2, SERPINI1, ARL17B, MAN2A1, SLC26A3, NAA16, GPBP1, MAP2K4, PLCG2, ZFYVE16, CACYBP, SH3RF1, SELENOP, OLIG1, IMMP2L, CSRP1, ERC2, BAG3, HHIP, MRPS6, MSMO1, PDE4D, LTBP1, ANK3, CTNND2, BCL2, HSPA1B, ROR1, XPO1, ADGRB3, HSPA1A, NEDD4L, SPATS2L, OPALIN, AGMO, STAT3, LRRTM4, P4HA1, ZHX2, GPC5, MOG, LPAR1, SLC44A1, RAPGEF5, HMGB1, RELN, GLUL, INPP5F, SPOCK1, HIBCH, CDH20, POLR2F, ERBB4, STIP1, TLE4, SGCZ, CPQ, LAMA2, PTPRJ, ANKRD36, PDE1C, ACER3, HDAC9, HSPD1, ADSS2, MAP4K5, OGA, ZNF483, ABCA6, ELOVL7, LRRC37A3, SORBS1, CERCAM, ABCA8, NCKAP5, ZBTB16, NRXN3, MOBP, CNP, MID1IP1, PRUNE2, OR7C1, KANSL1, PLD5, MBOAT2, CPOX, TENM3, SEMA3C, PALM2AKAP2, NAALADL2, LRP1B, PTN, PLLP, HSPH1, ADGRL3, MBP, MYRF, RANBP17, NLGN1, MIB1, FMN1, NLGN4Y, CRYAB, SEMA3B, PAPOLA, PLP1, ADAMTS18, HSP90AB1, DEPTOR, CARNS1, NAV2, PPM1K, PICALM, TIAM1, ZDHHC20, UBE2D3, HSPA4, UBB, AMD1, EPB41L2, SOD1, MORF4L2, HSP90AA1, UBE2B, TXNIP, DTNA, FAM135B, KAZN, NECAB1, KCNAB1, CYP7B1, CDK19, CHRM5, ASTN2, DNAJB6, SOS1, CD55, RASGEF1B, OTUD7A, SLC38A2, CCDC88A, LGR4, PLPP4, LANCL1, SCD, TP53TG5, MYRIP, NKX6-2, SNAP23, ERBIN, SORL1, PSD3, FKBP5, SEPTIN4, SGCD, ITPR2, HNRNPU, PPP2R2B, DNAJB1, NAIP, DPP6, PTGES3, ANKRD18A, AGTPBP1, UNC5C, LRP2, PTPN13, HS3ST5, QDPR, DCC, CALN1, PDE4DIP, ST13, SEMA5A, LSS, CHN2, PLOD3, SRPRB, CIRBP, ENOX2, LINGO1, PHLDB1, DNAJA1, GRIA4, TMPRSS5, LRRC7, DYSF, SH3TC2, AGPAT4, AUTS2, FRYL, SRCIN1, NCOA7, GNAO1, KANSL1L, ELOVL5, DYNLL1, PDE1A, CDKL1, USP9Y, PMP2, H2AC6, CSMD1, CHORDC1, SPOCK3, PDS5B, ARRDC3, CADM2, GRID2, CREB5, KIAA0930, ZNF521, IGF1R, SOX8, TPPP, PLPPR1, KCNH8, ASAP1, ZNF365, CERS6, EYA4, ABCA9, ATP1B1, SUN2, AHSA1, HSPA4L, CNTN3, STMN4, PTPRM, HSPA8, ITPRID2, SHTN1, MPDZ, GNAS, UBC, ANLN, SLC39A11, ABHD3, TBCD, SUGT1, SLC6A15

Column: media-1.xlsx-Table_S10_OPC_demyel_markers-Unnamed_0; media-1.xlsx-Table_S10_OPC_demyel_markers-gene
Genes (420): ATP1B2, SERINC5, ST6GAL2, MXI1, GRIK1, LYST, SLCO5A1, FOXJ3, CHORDC1, FNDC3B, CNTNAP2, AKAP12, TUBA1A, SLC6A1, ADAM23, FKBP5, SORBS1, DLG2, ITGA8, DPY19L1, CTNNA3, DTNA, SORCS1, CIT, KIF13B, HSPA1A, CSPG5, TPST1, MCTP1, PHACTR1, ITPKC, RPGR, TRPM3, SHISA9, HIP1R, ZBTB16, PROS1, KCNQ3, PEX5L, CNOT2, KLF12, CD47, MITF, LRRK2, KIF13A, NHSL1, KCNMA1, TLK1, THRB, TIMP3, ELF2, SLC35F5, WLS, KAZN, IQCJ-SCHIP1, MSRA, ELL2, PREPL, TANC1, CPNE8, ATRNL1, ATP10B, NSF, C10orf90, GLIS3, MMP16, AEBP2, MOBP, LRRC8B, RASSF8, MTSS1, NELL2, ADARB2, DOCK9, GALNT10, APCDD1, GAPDH, GPC6, GPM6B, VCAN, AASS, LDLRAD3, COL9A1, HLA-A, FGF12, MACF1, PCDH11Y, SMOC1, PDE7B, VEGFA, HSPA4L, MAP1B, CCDC200, NRXN1, RPL37A, SLC35F3, PGAP1, DPP6, HSPH1, ENAH, CRACDL, PEAK1, FXR1, GNPTAB, YWHAZ, UBR5, FRMD5, RALYL, RASGEF1B, CTNNA1, ZSWIM6, PPP2R2A, ARID5A, PFKFB3, JUNB, HSPD1, PDS5A, HHIP, ZNF462, ELMOD1, PMP2, GPR37L1, NAV2, BAALC, EXT1, TNS3, PDE4D, IL1RAP, RNF144A, YBX3, KIAA0040, NLGN4X, SLC24A2, RHOBTB3, UBR2, SAMD4A, SND1, EGFR, GNA12, IL6ST, PDK4, SEMA3E, PLP1, SOX8, HSP90AA1, PLAT, SPOCK1, COL11A1, SEZ6L, ABHD2, FRMD4B, SNAP25, CIRBP, NCALD, TNK2, TCAF2, SLC24A3, SMARCA1, GADD45B, PTPN12, BRWD3, AFAP1, MRPS6, FERMT1, ASAP1, CRB1, HSPB1, LEMD3, PCDH15, PTGES3, SPRED1, SLC44A1, ACTN2, CLU, LIFR, ACTR3, MARCKSL1, CDH19, INPP5F, NTM, PDE1C, MATN2, ENOX2, CERS6, APP, ACAP3, PTPN13, MT1X, RPS6KA3, PTK2, STAT3, ST13, HIBCH, LRRC7, KIF26B, LINGO1, PPP6R3, KALRN, CDC42BPA, USP54, TRIM2, CADM1, FEM1C, TNIK, DNAJB1, GOLIM4, LIMS1, GABRB1, KCTD3, PTPRJ, LANCL1, ALDH1L1, IRS2, LEPR, JUN, B2M, KMT2C, TIAM1, CERCAM, NKAIN2, ADAMTS9, MAGI1, ANO6, ANKS1B, DNAJA1, NAV1, TENM4, HIP1, SPATS2L, TRIM24, PAM, DENND4A, PAPOLA, RAB3IP, CDH13, GLDC, UNC5C, PPP4R4, ARHGAP24, HAP1, LRP4, SPOCK3, MROH9, OLIG2, TRIO, TSHZ2, GPR158, PTPRO, PTBP3, STK32A, STK32B, HUNK, JMJD1C, NAA16, FNDC3A, ELMO1, P4HA1, LRRC37A3, HECW2, PLPP4, GLCCI1, EPN2, MED13L, GFAP, ESRRG, XKR4, KLHL1, TOP1, HMGCS1, OSMR, MPPED2, ZDHHC14, KCTD16, THSD7A, ST6GAL1, SEMA5A, ROBO2, CACYBP, GNG12, UBASH3B, FBXL7, MORF4L2, UST, ATP13A3, ATP8A2, DAB1, MEIS2, COX6C, KCNIP1, PDZRN3, MAP2K4, NRXN3, MYO9A, EHBP1, COL20A1, IGF2BP2, ARHGEF3, SCG2, FUBP1, ANKRD10, HMBOX1, SCD5, ZFP36, PDE1A, NCOA1, AMZ1, PHC2, ITM2B, POU6F2, SNX10, MYRFL, FOS, GRAMD2B, SLC1A3, RDH10, PDZRN4, PDE8B, CLIC4, CAMK2D, HLA-B, PJA2, NPAS2, UNC80, GAD1, PCDH9, CCDC59, FTH1, DGKH, RAPGEF5, AHI1, PARP8, GNAS, STK3, CNP, CSMD1, CLSTN2, SCN1A, NAIP, PREX1, ANKRD20A1, BCL6, PAK2, TMEM163, SUGT1, KANSL1, BCAT1, KCNH1, HNRNPU, ZEB2, TAFA1, USP9Y, PGK1, PTPRZ1, GPC5, MT2A, SGK1, HSPA1B, CNN3, KDM7A, MBP, SIPA1L2, RNF220, MARCKS, PLCG2, CRY1, KCNT2, CDKL1, DUSP1, PPP2R2B, BEST3, CACNG4, CST3, PLXDC2, CDC14B, PTPRT, TTC39B, ADAMTS6, PLCL1, PKNOX2, HSP90AB1, TNFRSF1A, ZNF385D, CHD2, DIP2C, ARL4C, NCKAP5, NPNT, CADPS, MTERF1, NKAIN3, PLAAT1, PDE10A, SNX22, SLC39A14, CALN1, CSMD2, PITPNC1, ARL17B, EEA1, PRICKLE2, GAP43, IFI16, OLIG1, UHRF2, PIP4K2A, RBFOX1, AFF4, VAT1L, SNED1, HSP90B1, SLC26A3, CPSF6, WAC, FGF14, ENO1, BCAN, LPAR1, KIAA1217, SLC38A1, TBL1X

Column: media-1.xlsx-Table_S13_Micro_demyel_markers-Unnamed_0; media-1.xlsx-Table_S13_Micro_demyel_markers-gene
Genes (555): C12orf42, AGFG1, HAMP, OSBPL6, IGF2R, DICER1, DST, FAM149A, RAB1A, PAPOLG, RPL10, RPL23, IGSF21, CACNA1D, IL4R, A2M, PTPRE, F13A1, MTSS1, RAB31, PSAP, H2AC6, SAT1, PPARD, P2RY12, ANK2, PHF21A, PCNX1, RASA2, RAB27A, CTSB, KCNIP1, IPCEF1, ARHGAP18, TMTC2, HNRNPA2B1, IARS1, GPX1, B2M, RPLP2, SOD2, CREB5, USP15, SLC1A3, SAMSN1, DPYD, AGTPBP1, ARID5B, BNIP3L, RPL11, TBC1D4, ZNF407, USP9Y, CYRIA, RNF150, MAN2A1, ZNF292, SLC2A3, MSR1, CARD11, CYTH1, PFKFB3, RHOB, AOAH, SDCBP, UBC, TBC1D16, PRKN, PRDM11, ADAMTSL2, HSPA5, CSGALNACT1, RPL41, RPS4X, CACNA1A, SERPINB9, DOCK8, CCDC50, ST13, FAM13A, IL6ST, RBFOX2, PGK1, SLC9A9, MOB3B, RPL28, FMNL2, EPB41, PTPN1, SLC8A1, GNLY, FTH1, FOXO1, SLC22A23, PIK3R5, SRGAP2, RNF149, SH3RF1, FLT1, SHTN1, IFNGR1, SLC25A37, HLA-DRB5, HSPA1A, LRRK1, SMURF1, SRGAP1, TPRG1, RPS25, ASAP1, RPL35, PTPRK, NAALADL2, CADM1, DSE, TNFRSF11B, MYO1E, SLC11A1, XAF1, GK, MRC1, RYR1, ETV6, MXD1, TBC1D8, PPP1CB, LHFPL2, GLDN, SCIN, PTPRC, IL13RA1, ACTB, ELMO1, RGS1, ARHGEF7, RNF220, AGAP1, YWHAG, CX3CR1, GPHN, FOXP2, CEBPD, PDK1, SLC44A1, DNAJC3, KLF12, SPRED1, NPAS3, RPL14, SH3PXD2B, ZFP36L2, LYST, SYTL3, RAP1A, LRRC37A3, CXADR, NLRP1, TBC1D14, IQGAP1, GLIS3, TBXAS1, RPS15, ETS2, USP53, WNK1, GPR155, TBC1D5, ARL15, CANX, LAPTM5, STRBP, ADGRB3, RPS11, SH3RF3, HSPA8, SLC7A5, SIK3, ADAM28, HSPA4, CPED1, CLIC4, MAF, ACSL3, CAB39, CTNNA3, CHSY1, MARCHF3, PTPN2, CHN2, PCED1B, SORT1, LPAR1, HSP90AA1, PDE4D, DENND1B, BCAS3, GRID2, ADK, ESYT2, FNDC3B, UST, RUNX2, TLN2, ZDHHC14, ARHGAP22, FCGR2A, MACROD2, CEMIP2, LY96, CDK6, ARHGAP15, RAPGEF1, IQGAP2, PLCL1, GPR183, GAS7, DSCAM, HSP90B1, SRGN, GOLGA4, PLEKHA7, RB1, VSIG4, GSN, MERTK, PCNX2, ABHD3, DMXL2, RSRP1, TGFB1, STARD13, PICALM, LIPA, NSF, SSH2, DOCK5, UGCG, NAIP, ARRDC3, REL, CSF2RA, TBC1D22A, SNAP23, ASAH1, CYP27A1, RASGEF1C, PGM5, DNAJB1, WIPF3, PALD1, LDLRAD4, TCF4, CD163, SOCS6, TXNRD1, MAGI2, MORF4L2, BAG3, P3H2, KIF26B, UBXN2B, XKR6, INPP4B, PXK, DLG2, INPP5D, DNAJB6, VEGFA, CACYBP, PGCKA1, CLTC, PPA1, HS3ST4, RPL37, FCGBP, EPS15, RPS19, GPRIN3, HNRNPU, SND1, C1QA, INSIG2, SYK, PSMA1, HSPA1B, MEF2A, TUBA1B, ELL2, SORL1, INPP4A, PAG1, OLR1, HIF1A, ZNF331, VMP1, FYB1, ZNF804A, EPSTI1, CERS6, MS4A6A, ERC2, DNAJA1, ARHGAP31, ACER3, MRPS6, CHORDC1, ARHGAP24, BASP1, P4HA1, NIBAN1, RALGAPA2, PDE4B, PDE3B, ADAM9, COMMD10, ZMYND11, HLA-DPA1, HLA-DRA, EIF2AK2, ZNF846, ATG7, MIS18BP1, C1QC, TCF12, PTPN14, HSP90AB1, EML1, ARAP2, FOS, SELPLG, TGFBR2, GPCPD1, OXR1, SGK1, DENND4C, PARP9, LITAF, CD81, PTPRM, PIP5K1B, TGFBR1, ASPH, PDK4, PLSCR1, WWOX, RPS6, STIP1, GPNMB, LAP3, FMN1, CPM, SNX24, MITF, KLHL6, ENO1, SPP1, PLXDC2, MAP3K2, PDE4DIP, CREM, AUTS2, CTTNBP2, YEATS2, GRB2, C3, DENND3, TMSB4X, ATP2A2, SH3BGRL, RIN2, CHST15, FOXN3, GBE1, ST18, IRAK3, NAA16, STAMBPL1, PRKAR1A, RNF144B, DDX10, RPL8, VSIR, SLC2A5, ARHGAP20, TMEM156, RPS20, FPR3, SNX3, SCFD2, ATP6V0A1, PPARG, MORF4L1, SEC14L1, RPL15, ATP13A3, CD74, TPT1, DLG1, NSMAF, FRMD4A, APP, DPYSL2, GNA13, SFMBT2, RPS27A, FRRS1, PDIA6, RTN3, HSPB1, PTGES3, ST6GALNAC3, MEF2C, GPR34, MAP3K8, PCDH9, CD55, CPVL, TIAM1, FAM20A, ATP2C1, PHLPP1, RPS6KA3, RALGPS2, GLUL, FOXO3, EPB41L3, CCND3, LARGE1, FAR2, MBNL2, HIBCH, KANSL1, HSPH1, TMSB10, KIF1B, KHDRBS3, ATP8B4, DIP2A, FUT8, MAGI1, NHSL1, CHSY3, RTTN, TENM4, SYNDIG1, RPS24, PDGFC, P2RX7, ARL17B, CSF3R, PRDM1, PTK2, ITPR2, HIVEP2, TNFSF13B, SPATS2L, RTN1, DOCK10, FAM110B, SCARB2, MAML3, HDAC9, S100Z, CAMK1D, LIMK2, LRRK2, LDLRAD3, SIPA1L1, TFRC, HSD17B4, PRKACB, HERC4, ROBO1, ARHGAP25, KYNU, DENND1A, FMNL3, APOC1, NAV3, FKBP4, HSPD1, APPL2, ST6GAL1, LRRC4C, YBX3, TANC1, CD164, ZEB1, GRN, TNFAIP8, RANBP2, LYN, PKM, TNFRSF1B, SAMD4A, DDIT4, SMAP2, PTPRG, BLNK, ANKRD44, MFSD1, MVB12B, PCSK5, RBPJ, ATP1B3, ABCC4, CSF1R, RBM47, AXL, RPS6KC1, APOE, NLGN4Y, MAMDC2, MGAT5, PADI2, HDAC4, RPLP1, ELOVL5, PDE8A, KBTBD12, ZBTB20, RASGEF1B, CD14, C1QB, JARID2, NAMPT, DOCK3, SPON1, BCL6, PELI2, IKZF1, ATF6, RPL37A, ATXN1, BCAT1, FXR1, DUSP1, ACSL1, FOSL2, BIN1, GNAS, PRKCB, RGL1, TNPO1, SERPINE1, FTL, IFI44L, HSPA6, SERF2, SRGAP2B, BCO2, WASF2, TRAF3, TMEM163, MBP
